Source: Rummagene, which extracts columns of genes from supplementary tables. Genes are given as human symbols even where the study used another organism, and not in the table's order.

Genes (207): ACOT2 ADAMTS10 ADAMTS15 ADCYAP1R1 ALKAL2 ANO3 ANO9 AQP3 ARSD ASB9 ASCL1 BEX5 BMP7 BRINP2 CA10 CADM3 CALB1 CCDC80 CCL2 CCN1 CCNO CD44 CD99 CDH20 CDH22 CFAP53 CHRM2 CNR1 CNTFR COL17A1 COL27A1 COLEC12 COMP CPS1 CRABP2 CRISPLD2 CUX2 CXCL12 CYP27C1 CYTL1 DBX1 DDC DDX60 DHRS2 DKK2 DLG2 DNAH9 DNAJB11 DPT EBI3 EDNRA EGR1 EGR2 ELFN2 ENKUR EPB41L2 ERICH5 EVC2 FABP6 FAM20C FAM89A FGF19 FGL1 FOXC1 GBP2 GBX2 GDF15 GFRA2 GLB1L3 GRAMD2A GRIP1 GYG2 H4C8 HGF HHEX HIC1 HMGN4 HMX2 HS3ST3A1 ID4 IER3 IFI44 IGDCC4 IKZF1 IL32 INPP5D ITGA11 ITM2A KCNAB1 KCNJ2 KCNJ9 KCNQ3 KCNQ5 KIAA1549L KIF21B KITLG KLHDC7B LAMA4 LAMP3 LCP1 LIF LRRC32 LRRC66 LTB LUM MAML2 MAP1LC3C MBP MCTP2 MICB MIXL1 MSN MUC19 MYC MYOZ3 NECAB2 NGB NIBAN1 NKAIN4 NOD2 NOTCH1 NPW NT5E NTRK3 NUDT11 NXT2 ODAM OLFML1 OSCAR PCDH17 PCDH18 PCDHB2 PCSK2 PLPP4 PLXNA4 POU2AF3 PPEF1 PPFIA2 PPT1 PRKCA PROKR2 PRPH PRSS16 PRSS35 PTCHD4 PTGIR PTPRD PXDNL PYCARD RAB38 RAMP3 RASGEF1A RBFOX1 RBP7 RCN1 RELB REN RGMA RGS13 RGS2 RND1 RRAD RSPO4 SALL1 SAMD9 SCML4 SCN2B SCN4B SEMA3C SERPINE1 SIRPA SLC18A1 SLC18A2 SLC24A2 SLC32A1 SLC46A3 SLC52A1 SLC5A5 SLC6A19 SLC7A5 SLC7A8 SLC8A1 SLIT2 SLITRK6 SNTG2 SOX9 ST6GAL2 SYT13 TCEAL2 TLE2 TM4SF1 TNFAIP6 TNFRSF9 TPRN UNC5D VAMP5 VCAN VSTM2A VXN WNT16 XPNPEP2 ZC3H12B ZDHHC15 ZFR2 ZNF454 ZNF560 ZNF804A
Column: Table_2.xlsx-Table_S2-Unnamed_2
Caption: Click here for additional data file

Genes (113): AARS1 ABLIM2 ADORA1 AHNAK2 ALPL ARFGAP1 ASTN1 BASP1 BCAM CD7 CD9 CDK1 CDKAL1 CKB CLDN5 CNR1 CNTFR COL17A1 COL4A2 COTL1 CRMP1 CSRP1 CTSD CYBRD1 DCLK1 DLG2 DLGAP3 DRD2 EDNRA EDNRB EEF1D F3 FLNC GAP43 GPR68 GPX8 H1-2 H2AC25 H2AX H2BC21 H3-3B H4C8 HLA-B IL32 INA INPP5F ITM2A KBTBD11 KIF11 LAMA4 LCP1 LGI3 LRRC32 MAD2L1 MAOB MICB MKI67 NDRG1 NEFH NEFM NELL1 NOL6 NRCAM NRXN1 NT5E NTM OPRM1 PAPSS2 PCDH17 PCDH9 PCNA PDCD4 PHYHIPL PKP2 PLAUR PPT1 PRKCA PRNP RALGAPA2 RGMA RGS2 RGS3 RGS4 RHBDF1 RPH3A S100A10 SAFB2 SCML4 SEZ6L SFT2D1 SLC2A6 SLC44A2 SMPD3 SNAP25 SNAP91 STS SYPL1 SYT13 TF TGFA TGM2 THY1 TLR2 TM4SF1 TNF TNR TOP2A TPM1 TUBB4A UBE2T UFL1 VASN VCAN
Column: Table_4.xlsx-Table_S4-Unnamed_2
Caption: Click here for additional data file

Genes (36): ADRB2 APOE ATP1B1 CD36 CD74 CD99 CDKAL1 CNTNAP2 COL17A1 COTL1 DPP6 EDNRA GPX8 H4C8 IL32 KRT18 MBP MDGA1 MGST1 MSN NFASC PCDH17 PPT1 PRPH PRSS8 S100A10 SCML4 SLC18A1 SLC7A8 STAT4 STUM SYT13 TIMP1 TNF TNR VAMP5
Column: Table_6.xlsx-Table_S6-Unnamed_2
Caption: Click here for additional data file

Genes (780): AARD AARS1 ABCA5 ABCD2 ABCG4 ABLIM2 ABTB3 ACBD7 ACRBP ACTL6B ADAM12 ADAMTS10 ADAMTS14 ADAMTS6 ADAMTS9 ADAMTSL4 ADCYAP1R1 ADD3 ADGRA2 ADM ADORA1 ADPRHL1 ADRA2A AFF3 AHNAK2 AJAP1 ALKAL2 ALPL ALS2CL AMER3 ANKRD33 ANKRD33B ANO3 ANOS1 AOC2 AOC3 AOX1 APBA1 APLN APOL4 AQP1 ARC ARFGAP1 ARHGAP20 ARHGAP42 ARHGEF16 ARHGEF28 ARSD ART5 ASB9 ASCL1 ASF1B ASPDH ASTN1 ASTN2 ATOH7 ATP7A AURKC B3GAT1 B3GNT7 BACH1 BASP1 BCAM BCAN BCHE BCL11A BEX5 BHLHE40 BIRC3 BIRC5 BMP2 BMP7 BNC2 BRCA1 BRINP1 BRIP1 BUB1 BUB1B C1QL3 C1QTNF12 C1QTNF2 CA10 CA12 CACNA2D2 CACNA2D3 CACNG2 CALB1 CCDC160 CCDC68 CCL2 CCM2L CCN1 CCNB1 CCNB2 CCND1 CCNE1 CD177 CD7 CD9 CDC45 CDC6 CDCA2 CDCA5 CDH11 CDH15 CDH2 CDH22 CDH23 CDK1 CDKAL1 CDKN1C CDKN3 CDO1 CDS1 CEBPA CEBPD CELF4 CENPE CENPF CENPI CENPU CEP44 CEP55 CES4A CFAP44 CFAP77 CFD CGA CHD5 CHGB CHPT1 CHRDL1 CHRM3 CHRM4 CHRNB2 CHRND CHST1 CIBAR2 CIMAP3 CIMIP2C CITED4 CKAP2L CKB CLDN5 CLIC3 CLMB CLMN CLSPN CLSTN2 CLXN CNKSR2 CNR1 CNTFR CNTN2 COBLL1 COL17A1 COL4A2 COMP COQ8A COTL1 COX4I2 CPA1 CPLX2 CPNE4 CPVL CRABP2 CRACR2A CREB3L1 CRISPLD2 CRMP1 CRYM CSAG1 CSPG5 CSRP1 CSRP2 CTHRC1 CTSD CTSV CTU1 CUX2 CX3CL1 CXCL12 CYB5R2 CYBRD1 CYP1B1 CYP26A1 CYP26B1 CYS1 DACT1 DBX1 DCLK1 DCLK3 DCT DEPDC1 DGAT2 DGLUCY DHRS2 DHRS3 DIAPH3 DISP3 DKK1 DLG2 DLGAP3 DLGAP5 DLK1 DMRTA2 DNAH9 DNER DNHD1 DOCK6 DPT DRD2 DTL DUSP5 E2F1 E2F2 EBF3 ECHDC2 ECM1 EDIL3 EDNRA EDNRB EEF1D EFNB2 EGR1 ELAVL4 ELFN1 ELFN2 ELMO3 EMILIN3 ENC1 ENPP2 EPAS1 EPHA10 ERFE ERICH5 ESRRG ETS1 ETS2 EXO1 EXPH5 EYA4 F3 FAAH FADS6 FAM110A FAM111B FAM124A FAM13A FAM181B FAM184B FAM89A FBP1 FBXO5 FEZ1 FGF14 FGF19 FGL1 FHAD1 FHDC1 FLNC FMN1 FNIP1 FOS FOSL2 FOXD4 FOXN4 FOXO1 FRMD3 FRMPD2 FSTL5 FYCO1 FZD5 FZD9 GABRA3 GABRB3 GABRD GALNT13 GALNT14 GAP43 GAREM1 GATA5 GBP2 GCGR GDPD3 GFPT2 GFRA2 GINS1 GLB1L2 GLYATL1 GPD1 GPNMB GPR19 GPR37L1 GPR68 GPRIN2 GPX8 GRAMD1B GREM2 GRIN1 GRM1 GRM2 GRM7 GSDMB GTSE1 GYG2 H1-2 H2AC25 H2AX H2BC21 H3-3B H4C8 HDAC5 HES2 HES7 HESX1 HEY1 HIF3A HJURP HLA-B HMGB3 HMMR HMX2 HRK HS3ST3A1 HSPA12B HTR6 HTRA3 ID4 IER3 IER5L IFIH1 IGDCC3 IGF2 IGLON5 IKZF1 IL32 INA INHBA INHBE INPP5F INTU IP6K3 IRF6 ISG15 ISLR ISLR2 ITGA11 ITIH5 ITM2A ITPKB ITPRID2 ITPRIP JAKMIP1 JMY KBTBD11 KBTBD8 KCNA3 KCNB1 KCNH4 KCNH6 KCNIP1 KCNJ2 KCNK1 KCNK3 KCNK6 KCNQ3 KCNQ5 KHDC4 KIAA1549L KIAA1755 KIF11 KIF14 KIF1C KIF21A KIF21B KIF23 KIF4A KIFC1 KISS1R KLHDC8A KLHL35 KLK14 KRT80 LAMA4 LAMA5 LAMP3 LBH LCNL1 LCP1 LDLRAP1 LDOC1 LEAP2 LGI3 LHFPL4 LHX8 LIF LINGO2 LMNTD1 LMX1B LPP LRGUK LRP1B LRRC32 LRRC63 LRRC66 LST1 LTBP1 LUM LYNX1 MAB21L2 MAD2L1 MAGEA10 MAGEA12 MAGEA6 MAGEC1 MAGEC2 MAML2 MAN1C1 MAOB MAP3K5 MARCHF1 MARCHF11 MARCHF4 MCM10 MCTP2 MECOM MEGF11 MELK MEST METTL22 MFAP4 MGAT4C MGAT5B MICB MID1 MIXL1 MKI67 MKKS MLXIP MMD2 MON2 MPZ MRAP2 MTMR11 MUC4 MXRA8 MYBL2 MYC MYCL MYCN MYLIP MYLK NAA25 NAGS NAPB NCAN NCAPG NCAPH NDC80 NDRG1 NEDD9 NEFH NEFM NEIL3 NEK10 NEK2 NEK6 NELL1 NELL2 NFATC4 NGFR NIBAN1 NKAIN4 NKX2-5 NME5 NMNAT2 NMRK2 NMU NNAT NOB1 NOL6 NPIPA7 NPPC NPTX2 NPY NR4A1 NRCAM NRGN NRSN1 NRXN1 NSG1 NSG2 NT5E NTM NTNG1 NUDT11 NUPR1 NUSAP1 NXT2 NYAP2 OLFM3 OLFML3 OPRM1 ORC1 OSBPL7 OSCAR OTOR PADI2 PAEP PAH PAK5 PAPPA2 PAPSS2 PARP11 PATJ PCDH17 PCDH18 PCDH9 PCDHB2 PCNA PDCD4 PDE3A PDK4 PDZK1 PEX39 PHACTR3 PHF21B PHKG1 PHLDA2 PHYHIPL PIMREG PIWIL2 PKP2 PLAUR PLCXD3 PLEKHA2 PLEKHB1 PLIN5 PLK2 PLLP PLPP3 PLPP4 PLXDC2 PLXNA4 PNCK PNMA3 POC1A POLQ POPDC2 POU2AF3 POU3F3 POU5F1 PPEF1 PPP2R2B PPP2R2C PPT1 PRKCA PRLHR PRNP PROCA1 PRR29 PRRX2 PRSS35 PRTFDC1 PRTG PTCHD4 PTER PTGDS PTGER3 PTGIS PTPN14 PTPN3 PTPRD PTPRM PTPRO PTTG1 PXDC1 QPCT QRICH2 RALGAPA2 RASGEF1A RASL11B RASSF2 RBP7 RBPMS RCN3 RDH16 RELN REN RGMA RGPD5 RGS2 RGS3 RGS4 RHBDF1 RHOV RICTOR RIMS4 RIT2 RMI2 RND1 ROBO2 ROPN1B RPH3A RPL22L1 RRAGD RRM2 RSPH4A RUFY4 RYR1 S100A10 S100A4 S100B S1PR3 SACK1D SAFB2 SAMD9 SBSPON SCARA3 SCML4 SCN2B SCN4B SCRG1 SCUBE3 SEL1L3 SEMA3C SEMA5B SERPINE2 SERPING1 SERTM1 SEZ6L SFT2D1 SH2D5 SHCBP1 SHD SIK1 SIRPA SIX6 SKA3 SKP2 SLC15A2 SLC18A2 SLC18A3 SLC25A45 SLC2A10 SLC2A6 SLC30A3 SLC35F3 SLC44A2 SLC46A3 SLC5A5 SLC6A19 SLC6A2 SLC7A10 SLC8A3 SLIT2 SMPD3 SNAP25 SNAP91 SNTG2 SOSTDC1 SOX13 SPARC SPC25 SPEF1 SPON2 SPP1 SPTB SPTSSB SRRM4 SSUH2 ST8SIA2 ST8SIA5 STARD13 STEAP2 STS SULT4A1 SUSD2 SV2C SYBU SYNPO2 SYPL1 SYT13 SYT8 SYTL1 SYTL2 TAC3 TAF4B TAFA4 TBC1D15 TBX18 TBX3 TBXT TCEAL2 TCERG1L TCF15 TF TFAP2E TFAP4 TFPI TGFA TGM2 THSD4 THY1 TIMP3 TK1 TLE1 TLE2 TLE3 TLE4 TLE6 TLL2 TLR2 TLR3 TM4SF1 TMC4 TMEM121B TMEM178B TMEM215 TMEM39A TMPRSS6 TNC TNF TNFRSF14 TNFRSF1A TNFRSF1B TNFRSF9 TNFSF9 TNN TNNI1 TNNI2 TNNT2 TNNT3 TNR TOP2A TOX2 TPM1 TPM2 TRHDE TRIM67 TSC22D4 TTC14 TTK TUBB4A UBE2C UBE2QL1 UBE2T UCN UFL1 ULBP2 UNC5D UVSSA VASN VCAN VEGFA VMO1 VSTM2L VWDE WASF3 WNT10B WNT5A XPNPEP2 XRCC2 YBX2 ZC3H12A ZC3H12B ZFP3 ZMAT4 ZNF226 ZNF283 ZNF333 ZNF334 ZNF445 ZNF454 ZNF467 ZNF804A ZNF841 ZWINT ZYG11A
Column: Table_1.xlsx-Table_S1-Unnamed_2
Caption: Click here for additional data file

Genes (201): ADRB2 ANKRD33 ANO9 APCDD1L APOE ARSD ASB9 ASF1B ATP1B1 BCHE BIRC3 BNIPL CA10 CACNA2D3 CACNG1 CALCA CARTPT CCDC144A CCDC160 CCL2 CCN1 CCNO CD36 CD74 CD99 CDC45 CDC6 CDH20 CDH4 CDKAL1 CGA CGNL1 CHGA CHST1 CIBAR2 CILP CMKLR2 CNTN2 CNTN6 CNTNAP2 COBL COL17A1 COTL1 CRISPLD2 CXCL12 CYB5R2 DDC DHRS2 DNER DOK4 DPP6 DPT DTL E2F1 E2F2 EBI3 EDIL3 EDNRA EGFLAM EGR1 EGR2 ELFN1 EPB41L4B EVC2 FAM111B FBP1 FGF19 FOS GBX2 GFRA2 GPX8 GREM2 GRIK4 GYG2 H4C8 HES2 HGF HRK HS6ST3 HTRA3 IER3 IFI44 IGDCC3 IGF2 IGFBP5 IL13RA2 IL32 IL34 INSC KCNJ2 KCNJ9 KLHDC8A KRT18 KRT80 LINGO4 LRRC10B LRRN2 LRRN3 MAB21L2 MAGEA10 MAGEC2 MAP1LC3C MB MBNL2 MBP MCM10 MCTP2 MDGA1 MGST1 MICAL2 MKRN3 MSN MT1F NDN NEDD9 NELL2 NFASC NRXN3 NTNG2 NXPH4 NXT2 OAF OAS1 ODAM OLFML1 ORC1 OSCAR OTOR P2RY6 PCDH17 PCDHB2 PHLDA1 POLQ POU2AF2 POU2AF3 PPP4R4 PPT1 PROKR2 PRPH PRR16 PRSS8 PTGER3 QPCT RASGEF1A RASL10A RDH16 RELB RERG RETREG1 RGS13 RINL RND1 RRM2 RSPH4A RSPO4 S100A10 SALL1 SAMD9L SCML4 SERPINA5 SERPINE2 SH3TC2 SHCBP1 SLC12A8 SLC18A1 SLC24A2 SLC35F3 SLC7A8 SLIT2 SMOC1 SNCAIP SOX6 SOX9 SPAG6 SPP1 ST6GAL1 ST8SIA2 STAT4 STUM SV2B SYT13 TACC2 TBX18 TBXT TIMP1 TK1 TMEM255A TNF TNFAIP6 TNFRSF9 TNR TRAF1 UNC5D VAMP5 VPS13D WFDC3 ZC3H12B ZDHHC15 ZNF385D ZNF662 ZNF676
Column: Table_3.xlsx-Table_S3-Unnamed_2
Caption: Click here for additional data file

Genes (38): ACOT2 CD44 CD99 CHRM2 CNR1 CNTFR COL17A1 CPS1 DLG2 EDNRA H4C8 IL32 ITM2A LAMA4 LCP1 LRRC32 MBP MICB MSN NT5E PCDH17 PPT1 PRKCA PRPH PTGIR RAB38 RGMA RGS2 SCML4 SLC18A1 SLC32A1 SLC7A5 SLC7A8 SLC8A1 SYT13 TM4SF1 VAMP5 VCAN
Column: Table_5.xlsx-Table_S5-Unnamed_2
Caption: Click here for additional data file

Paper: PMC5572227
